Paper: PMC12797027
Source: Rummagene, which extracts columns of genes from supplementary tables. Genes are given as human symbols even where the study used another organism, and not in the table's order.

Column: RA-016-D5RA06568B.nxml-Table_1-Abbreviation_1
Genes (6): RPL28, RPL29, RPL32, RPL34, RPL35, RPL36
